Gene lists read by software from the paper's tables and supplementary files (Rummagene). Names were converted to human gene symbols, whatever the organism studied; row order is not kept.

Genes (5): C2, C4A, C5, C3, C6
Column: mmc6.xls-Supp_Table_5-Unnamed_1; mmc6.xls-Supp_Table_5-Unnamed_3
Caption: See also Figures **S5**  Table S5. Antiviral Trajectory-Regulated Genes in Selected Cell Types, Related to Figure S6For each cell type (row 1) reported are the genes regulated through the antiviral trajectory (columns 1, 3, and 5) and their respective cluster identifiers (columns 2, 4, and 6)

Paper: PMC7185763
